Gene lists read by software from the paper's tables and supplementary files (Rummagene). Names were converted to human gene symbols, whatever the organism studied; row order is not kept.

Genes (81): KPNA2, MYO1B, HPDL, SBF1, HOMER3, ISG15, IGF2BP2, CAV1, IGFBP3, EXO1, CLIC4, PLEK2, RAF1, HLA-G, CCT4, EPHA3, KIF4A, DNMT3B, PSMA3, LMO4, IFIT1, C3AR1, PTMA, MAP2K1, UBE2T, AR, CD163, RFC5, VRK1, IFI44L, CNPY2, SLC3A2, ITGB2, PIK3CB, MCM7, DLGAP5, RIT1, HMGB3, DHRS2, ESRRG, FCGR2A, PSMD4, EPHA2, RCN1, FADD, SENP5, NONO, MSH2, HPRT1, CLPTM1L, CXCL10, POM121, RBMS3, VEGFC, LRP6, CDK4, PSAT1, STAT1, VGLL4, TBK1, HLA-F, GNA13, TRAM2, TFRC, PPFIA1, POP7, PRMT1, SHC1, MCL1, IFIT3, KRAS, TAP1, CKS2, CDKN3, CIAPIN1, TXNRD1, CHST15, GSK3B, HIF1A, PSMC2, PIK3R2
Column: 42979_2022_Article_1492.nxml--Detected_hub_gene
Caption: In Table **11**  Summary of potential biomarkers identified by our proposed framework (Fig. 1)PTMAPPFIA1PIK3CBVGLL4HOMER3SHC1PSMD4CLIC4DNMT3BMYO1BPSAT1SLC3A2NONOTFRCSENP5RCN1CNPY2SBF1MCL1POP7MCM7POM121PSMC2EPHA2KPNA2KIF4ACCT4CKS2CIAPIN1PRMT1HPRT1NDD4LKRASPIK3R2TAP1HLA-FIFIT3HLA-GIFI44LCXCL10IFIT1ISG15CDKN3DLGAP5VRK1PSMA3PLEK2CD163ITGB2FCGR2AC3AR1HIF1ACAV1IGF2BP2VEGFCGNA13RIT1DHRS2RBMS3RFC5UBE2THMGB3LMO4CDK4EXO1MSH2TBK1HPDLLRP6ESRRGEPHA3TRAM2IGFBP3CLPTM1LCHST15TXNRD1FADDSTAT1ARRAF1GSK3BMAP2K1

Paper: PMC9769493
